Paper: PMC9886283 (part 9 of 238)
Gene lists read by software from the paper's tables and supplementary files (Rummagene). Names were converted to human gene symbols, whatever the organism studied; row order is not kept.

Column: Table1.XLSX-target_module_up_symbol-Unnamed_162
Caption: Click here for additional data file
Genes (2485): AAGAB AAK1 AAR2 AARS1 AATF ABAT ABCA8 ABCC8 ABCD1 ABHD10 ABHD8 ABTB2 ACAA1 ACADM ACADSB ACADVL ACAN ACAT1 ACBD4 ACLY ACOT7 ACOT8 ACP6 ACSF2 ACTB ACTL6B ACTR10 ACVRL1 ADA2 ADAM11 ADAM30 ADAMTSL2 ADCY3 ADGRB2 ADGRE5 ADGRF5 ADGRG1 ADH1A ADI1 ADIPOQ ADISSP ADM2 ADO ADORA1 ADPGK ADRB1 ADRB2 AEN AGA AGAP2 AGBL2 AGER AGL AGO2 AGPAT5 AGR2 AGRN AGTPBP1 AHCTF1 AHCYL1 AHR AIF1 AIFM1 AIMP2 AJAP1 AK2 AKAP1 AKAP13 AKAP7 AKR1B1 AKR1C3 ALDH18A1 ALDH1A1 ALDH1B1 ALDH3B2 ALDOC ALG5 ALG6 ALKBH4 ALOXE3 AMDHD2 AMOT AMPD3 AMT ANAPC1 ANKRA2 ANKRD17 ANKRD2 ANKRD36 ANKRD46 ANO10 ANO2 ANPEP ANXA5 ANXA7 ANXA9 AP1B1 AP1G1 AP3B2 AP3M2 APBA2 APBB2 APC2 APOBEC2 APOBEC3C APOBR APOD APOE APOL1 APOL2 APOO APPL1 AQP3 AQP4 ARFIP2 ARHGAP1 ARHGAP19 ARHGAP32 ARHGAP45 ARHGDIA ARHGEF10L ARHGEF28 ARHGEF3 ARID3A ARID5B ARL2 ARL4C ARL6IP1 ARL6IP4 ARL6IP5 ARMC1 ARMCX3 ARMCX6 ARPC1A ARPC1B ARPC2 ARPP19 ARPP21 ARSA ART3 ASF1B ASIC2 ASIC3 ASNS ASNSD1 ASPH ATAD2 ATAD2B ATF1 ATF2 ATF6 ATG101 ATG12 ATG13 ATG9A ATIC ATMIN ATP10D ATP13A2 ATP13A3 ATP1B2 ATP2B3 ATP2C1 ATP5F1C ATP5MC1 ATP5MC3 ATP5MF ATP5PD ATP6AP2 ATP6V0A1 ATP6V0D1 ATP6V0E1 ATP6V0E2 ATP6V1C1 ATP9A ATXN1 ATXN2L AURKA AURKAIP1 AVPR1A AXL AZGP1 B3GALT4 B3GAT1 B3GNT3 B4GALNT1 B4GAT1 BAAT BACE2 BAG2 BAIAP2 BAMBI BANF1 BATF3 BAZ1B BBOX1 BBX BCAS2 BCL2L1 BCL2L11 BCL2L13 BCL2L14 BCL3 BCL7A BCLAF1 BCS1L BDH2 BEAN1 BEGAIN BEST1 BET1L BEX4 BICDL1 BIN3 BIRC2 BIRC3 BIRC5 BLCAP BLTP1 BLTP2 BLVRB BLZF1 BMAL1 BMI1 BMP4 BNC1 BNIP2 BNIP3 BOP1 BRAF BRAP BRCC3 BRD8 BRPF1 BRSK2 BST2 BTBD1 BUB1 BUD23 BZW1 BZW2 C11orf21 C14orf132 C14orf93 C17orf75 C1D C1QBP C1orf54 C2 C21orf91 C2CD2 C2CD2L C2CD3 C2CD5 C2orf68 C3 C5 C9orf78 CA12 CA5B CAB39 CAB39L CABP1 CABYR CACNA1C CACNA1G CACNB4 CACNG3 CALB1 CALCOCO1 CALM3 CALML4 CALY CAMK1D CAMK4 CAMKV CAMSAP2 CAPN11 CAPNS1 CAPRIN1 CAPZA1 CARM1 CARTPT CASP1 CASP10 CASP7 CASP9 CASQ2 CASS4 CAST CBFA2T2 CBFB CBX1 CBX3 CBX6 CBX7 CBY1 CCDC121 CCDC28A CCDC6 CCDC81 CCDC88C CCDC9 CCDC92 CCL18 CCL4 CCNA1 CCNA2 CCND2 CCNE1 CCNF CCNG1 CCNG2 CCNL2 CCNT2 CCP110 CCPG1 CCR5 CCS CCT7 CCT8 CD14 CD1E CD28 CD300A CD320 CD40 CD59 CD72 CD74 CD79A CD81 CD83 CD84 CD86 CDADC1 CDC123 CDC14A CDC14B CDC25B CDC42 CDC42EP4 CDCA4 CDCA8 CDCP1 CDH1 CDH10 CDH13 CDH16 CDH20 CDHR1 CDK1 CDK12 CDK2AP2 CDK3 CDK5R1 CDK6 CDK8 CDK9 CDKL1 CDKL3 CDKN3 CDR2L CEBPA CEBPD CELF2 CENPA CENPE CENPN CENPT CEP295 CEP55 CEP70 CEP85 CERK CERS4 CES1 CFAP410 CFAP46 CFAP69 CGGBP1 CH25H CHD3 CHD5 CHD9 CHEK1 CHEK2 CHKB CHM CHMP6 CHN1 CHN2 CHORDC1 CHPF CHPT1 CHST11 CHSY1 CIB1 CIC CKAP2 CKAP5 CKB CKMT2 CKS1B CLASP1 CLCF1 CLCN2 CLCN7 CLDN1 CLDN3 CLDN4 CLDN5 CLEC10A CLEC16A CLEC3B CLEC4A CLEC5A CLIC2 CLINT1 CLN8 CLSTN2 CLTA CLTC CMA1 CMC2 CNIH1 CNKSR2 CNNM1 CNNM2 CNOT1 CNOT3 CNOT8 CNP CNPPD1 CNPY3 CNTLN CNTN2 COASY COBL COBLL1 COG5 COL13A1 COL17A1 COL1A2 COL5A2 COL6A3 COL8A2 COL9A1 COLGALT1 COLQ COMMD4 COPB2 CORIN CORO2A CORT COX15 COX7A2L COX8A CP CPA4 CPLANE1 CPQ CPSF4 CPSF7 CPT1A CPTP CR1 CRCT1 CREB3L2 CREBL2 CRELD1 CRHR1 CRIP2 CRKL CROCC CROT CRY2 CSDC2 CSE1L CSF2 CSGALNACT1 CSK CSNK1G1 CSNK2A2 CSPG4 CSRNP2 CSTA CSTB CTBS CTSL CUEDC2 CUL9 CXCL3 CXCL5 CXCR4 CYB5R1 CYBA CYP11A1 CYP2D6 CYP2E1 CYP46A1 CYP51A1 CYP7B1 CYREN CYTH2 CYTH4 DAG1 DAGLA DAP DAPK2 DAPK3 DARS1 DAXX DAZAP1 DBF4 DBN1 DBP DBT DCK DCLK2 DCN DCP1A DCPH1 DCPS DCTN5 DCTPP1 DDIT3 DDO DDX11 DDX46 DDX5 DDX50 DECR1 DEFB1 DENND1A DENND1B DENND2A DENND3 DENND4A DENND4C DET1 DFFA DFFB DGKG DGKI DGKQ DHDDS DHFR DHPS DHX15 DHX16 DHX29 DHX34 DHX35 DICER1 DIO2 DIP2C DIPK2B DKC1 DKK3 DLG3 DLGAP4 DLGAP5 DLK2 DMAC2 DMAC2L DNAAF1 DNAAF2 DNAH17 DNAI4 DNAJA1 DNAJA2 DNAJB14 DNAJB2 DNAJC2 DNAJC28 DNAJC8 DNAJC9 DNASE1L1 DOC2A DOCK1 DOCK10 DOCK3 DOCK4 DOK2 DOK3 DOK5 DOP1A DPF1 DPH5 DPM1 DPM2 DPP4 DRC4 DRG1 DSC1 DSC3 DSCAM DSTN DTX2 DUOX2 DUS1L DUSP14 DUSP3 DUSP6 DUSP7 DYNC1LI1 DYNC2LI1 DYNLRB1 DYRK1B DYRK2 DYRK3 DZANK1 E2F2 E2F3 E2F8 ECD ECE1 ECH1 ECHDC1 ECHS1 EDEM1 EDF1 EEA1 EED EEF1A1 EFHD2 EHF EHMT1 EIF1 EIF2S1 EIF2S2 EIF3B EIF3H EIF3I EIF3M EIF4A3 EIF4B EIF4EBP1 EIF5A ELAVL4 ELK1 ELK3 ELMO2 ELOVL1 ELOVL4 ELOVL6 ELP1 EMC1 EMC8 EML1 EML2 EMSY ENAH ENDOG ENTPD1 ENTREP2 EOGT EPB41L5 EPCAM EPHA3 EPHX1 EPM2A EPN2 EPN3 EPS8L1 ERAL1 ERAP2 ERC1 ERH ERICH1 ERLIN1 ERO1A ERO1B ERP29 ESRP1 ESRRG ETF1 ETHE1 ETV3 ETV6 ETV7 EVC EVI5 EVL EXO1 EXOSC10 EXOSC9 EXTL1 EYA1 EYA3 EZH1 FABP3 FABP4 FABP6 FADS1 FADS3 FAF1 FAF2 FAM107A FAM110B FAM110D FAM114A1 FAM168B FAM174B FAM216A FAM50A FAM53C FAM8A1 FANCA FARP1 FAS FASTKD2 FASTKD4 FASTKD5 FAXDC2 FBXL14 FBXL15 FBXL2 FBXO11 FBXO28 FBXO38 FBXW2 FBXW4 FCGBP FCN3 FCRL2 FEN1 FERMT2 FEZ1 FEZ2 FFAR3 FGD1 FGD2 FGD6 FGF12 FHL3 FHL5 FHOD1 FHOD3 FIG4 FKBP14 FKBP3 FKRP FLNA FLNC FLT1 FMO2 FOLR1 FOXD2 FOXF2 FOXI1 FOXO1 FOXO3 FOXP3 FPGS FPGT FPR3 FRMPD4 FRS2 FRY FSD1 FUT2 FXYD7 FZD1 FZD10 FZD5 FZD7 FZD9 GABARAPL1 GABBR2 GABRA1 GABRA4 GABRA5 GABRD GABRG2 GABRG3 GADD45A GADD45B GADD45GIP1 GAGE1 GALNT3 GALNT6 GAN GAPVD1 GAR1 GARRE1 GAS1 GAS6 GASK1B GATA2 GATA3 GATA6 GATD3 GCC1 GCDH GCH1 GCHFR GCK GCLM GDE1 GEMIN4 GFAP GFOD1 GFPT1 GFUS GGCT GHR GID4 GIPC1 GJA5 GJC1 GLA GLI2 GLOD4 GLRX GLRX3 GLT8D1 GLT8D2 GM2A GMDS GMFG GMPS GNA11 GNA13 GNA15 GNAI1 GNB1 GNB1L GNG13 GNG3 GNL3 GNLY GNPDA1 GNS GOLGA4 GOLIM4 GOLT1B GORASP2 GOT1 GPATCH1 GPATCH2L GPATCH8 GPC5 GPKOW GPR107 GPR132 GPR137B GPR143 GPR153 GPR157 GPR22 GPR37L1 GPR4 GPR63 GPR85 GPR87 GPSM3 GRAMD1B GRIK1 GRIK4 GRIN1 GRK3 GRK5 GRWD1 GSR GSTO1 GSTP1 GTF2B GTF2F1 GTF2H1 GTF3A GTF3C3 GTF3C4 GTPBP2 GTSE1 GUCY1A1 GUK1 GUSB GYG1 H1-2 H2AC18 H2AC6 H2BC11 H2BC9 H3-3B HACD2 HADHA HAPLN2 HARS1 HCCS HCFC1 HCFC2 HCN2 HDAC1 HDAC11 HDAC2 HDAC6 HDC HDLBP HEATR3 HEATR6 HECA HERC3 HERC6 HERPUD1 HEXA HGS HIBCH HIC1 HIF1AN HIP1R HIVEP1 HJURP HLA-A HLA-DRA HLA-DRB1 HMGA2 HMGB1 HMGN3 HMOX1 HNRNPA2B1 HNRNPA3 HNRNPC HNRNPD HNRNPF HNRNPR HOMER2 HOXA11 HOXA2 HOXA3 HOXA5 HOXB7 HOXC5 HOXC6 HOXC8 HOXD3 HOXD9 HPCA HPF1 HPGDS HPR HPRT1 HPS1 HPS6 HPSE HRK HROB HS2ST1 HS3ST2 HS6ST1 HSD17B10 HSD17B6 HSPA14 HSPA1L HSPA4 HSPB1 HSPBP1 HSPD1 HSPE1 HTATIP2 HTN3 HTR1E HTR2B HTRA1 HUS1 HYAL1 HYAL3 HYOU1 ICAM1 ICAM5 ID2 IDH2 IDI1 IDS IER3 IFFO1 IFI6 IFIH1 IFIT3 IFITM2 IFNAR1 IFT20 IFT22 IFT27 IFT52 IFT57 IFT70A IFT81 IGF2BP2 IGFBP4 IGFBP5 IGHMBP2 IGSF3 IGSF9B IK IKBKB IKBKE IKZF1 IKZF2 IKZF3 IKZF5 IL12RB2 IL1B IL1R1 IL1R2 IL1RN IL2RA IL32 IL4R IL6R ILF3 ILK IMMT IMP3 IMPA2 ING3 INHBB INO80B INPP4B INTS3 INTS6 IP6K2 IPO7 IQCE IQSEC3 IRAG2 IRF6 IRS2 IRX4 IRX5 ISG15 ISG20 ISG20L2 ISYNA1 ITGA1 ITGA2 ITGB1BP1 ITGB2 ITGB3BP ITGB5 ITIH3 ITIH5 ITM2A ITM2B ITM2C ITPKC ITPR3 IZUMO4 JAK2 JAK3 JAKMIP2 JCAD JMJD1C JMJD6 JRKL JUP KANK3 KANSL2 KAT6B KATNBL1 KATNIP KCMF1 KCNAB1 KCNB1 KCNC1 KCNC4 KCNJ10 KCNJ15 KCNJ3 KCNJ4 KCNJ9 KCNK10 KCNK12 KCNMB2 KCNMB3 KCNN2 KCTD15 KDELR1 KDELR2 KDM1A KDM4B KDM4C KDM6B KDM7A KHDRBS1 KIAA0040 KIAA0753 KIF14 KIF18B KIF1A KIF5B KITLG KLF3 KLHDC2 KLHDC3 KLHDC8A KLHL21 KLHL23 KLHL24 KLHL3 KLHL9 KLRB1 KMT2A KMT5A KNOP1 KNTC1 KPTN KRCC1 KRIT1 KRT10 KRT23 LAIR1 LAMA2 LAMB4 LAMTOR2 LANCL1 LAPTM4B LARP4 LARS1 LATS1 LAX1 LBH LBR LCOR LDHA LEMD3 LETM1 LGI1 LHX6 LIG1 LILRA4 LILRA5 LIN37 LIN7A LINS1 LMCD1 LMO7 LNPEP LONRF3 LPIN1 LPIN2 LRIF1 LRIG2 LRP3 LRRC42 LRRC59 LRRN2 LRRTM4 LSM2 LSM3 LSM4 LSM6 LTA4H LTBP2 LTF LUZP1 LUZP2 LY96 LYPLA2 LYRM1 LYRM4 LYZ LZTR1 MAD2L1 MAD2L1BP MADCAM1 MAFB MAFG MAGED2 MAGEL2 MAK16 MAN2A2 MAN2B2 MAN2C1 MANBA MAP1LC3B MAP2 MAP2K3 MAP3K1 MAP3K10 MAP3K11 MAP3K13 MAP3K4 MAP3K5 MAP3K7CL MAP3K8 MAP4 MAP4K1 MAP4K2 MAP4K3 MAPK1 MAPK13 MAPK8IP2 MAPK8IP3 MAPKAP1 MAPKAPK5 MARCO MAST3 MATN1 MB MBD1 MBD2 MBNL2 MBOAT7 MC4R MCCC1 MCFD2 MCMBP MCOLN1 MCTP2 MCUR1 MDC1 MDFIC MDK ME2 MEAF6 MED1 MED25 MED8 MEF2C MEGF8 MEOX1 MEPCE MERTK MET METAP1 METRN METTL2B METTL8 MFAP3 MFGE8 MFNG MGAT2 MGAT3 MGAT4A MGAT4C MGMT MGRN1 MICAL2 MICALL1 MICB MID1 MID1IP1 MID2 MIER2 MILR1 MINDY2 MIOS MISP MKI67 MKNK2 MKRN2 MLH3 MLLT11 MLYCD MMADHC MMP2 MMP27 MMP28 MMS19 MMUT MN1 MNT MOCS1 MOCS3 MOK MORC3 MPHOSPH9 MPP2 MPZ MPZL2 MR1 MRNIP MROH7 MRPL16 MRPL17 MRPL23 MRPL3 MRPL42 MRPL46 MRPL58 MRPL9 MRPS11 MRPS30 MRPS33 MRTFA MS4A4A MSANTD2 MSH2 MSH3 MSRB2 MTCH2 MTERF4 MTHFD2 MTHFSD MTMR12 MTMR2 MTMR4 MTNAP1 MTREX MXD3 MXD4 MXI1 MXRA5 MYBPH MYCBP2 MYDGF MYL12A MYL12B MYL4 MYLK MYO15B MYO16 MYO19 MYO1C MYO1D MYO9B MYRIP N4BP2L1 NAA15 NAA50 NABP1 NACAD NAIP NALF1 NANS NAP1L1 NAPA NAPG NASP NBEA NCAPD2 NCBP1 NCBP2 NCK1 NCLN NCOA3 NDC80 NDEL1 NDN NDST3 NDUFA3 NDUFB3 NDUFS2 NDUFS7 NDUFS8 NDUFV1 NECAB2 NECTIN1 NECTIN2 NEFH NEIL3 NELFB NELL2 NENF NEU3 NEURL1 NEUROD2 NFATC2IP NFATC3 NFATC4 NFIX NFKB2 NFKBIB NFKBIE NFKBIL1 NFX1 NGLY1 NHLH2 NID1 NIN NIPA2 NIPBL NIPSNAP1 NIPSNAP3B NIT1 NKAPD1 NKX3-1 NLGN4Y NMB NME3 NME7 NMI NOC3L NOP53 NOSIP NOTCH1 NOTCH4 NPAS2 NPC1 NPC2 NPDC1 NPEPPS NPHP4 NPLOC4 NPM1 NPR3 NPRL2 NPY NR1H2 NR1H3 NR3C2 NRDE2 NRIP2 NSMF NT5C2 NT5DC3 NTF3 NTM NTSR2 NUAK1 NUCB2 NUCKS1 NUDCD3 NUDT13 NUDT3 NUP188 NUP205 NUP210 NUP43 NUP88 NXF3 NXPH4 OAS1 OAS3 OGA OGN OIP5 OLFM1 OLR1 OPCML OR10H3 ORAI2 ORC3 ORM1 OS9 OSBPL1A OSBPL9 OSGIN1 OSTM1 OTUB1 OTUB2 OTUD3 OVOL1 OXSR1 OXTR P3H1 P3H2 P4HA2 PAAF1 PACC1 PACRG PACSIN3 PAFAH1B3 PAIP2B PAK6 PAM PANK2 PANK3 PANK4 PAPPA PARD3 PARD6A PARM1 PARP11 PARP6 PATJ PAX6 PBK PCBP4 PCDH12 PCDH17 PCDH7 PCDHB6 PCDHGC3 PCLAF PCM1 PCSK5 PCYOX1L PCYT1B PDCD5 PDCD6IP PDE1B PDE4A PDE4D PDE5A PDE7B PDE8A PDGFRA PDHA1 PDIA4 PDIA5 PDLIM2 PDLIM3 PDLIM7 PDP1 PDSS1 PDSS2 PDXDC1 PDZD7 PELO PEMT PER3 PEX11A PEX13 PEX16 PFAS PFDN5 PFKP PFN2 PGGHG PGK1 PGM1 PHACTR2 PHB1 PHC1 PHC2 PHF21A PHF8 PHYHIP PI3 PI4K2A PI4KA PIEZO1 PIGH PIGR PIH1D1 PIK3R4 PIK3R5 PIP4K2B PIPOX PITPNM1 PITRM1 PLA2G7 PLA2R1 PLAC8 PLAUR PLCB3 PLCL1 PLEKHF1 PLEKHG6 PLEKHM2 PLEKHO2 PLK1 PLK3 PLLP PLOD1 PLOD3 PLPPR1 PLPPR4 PLS3 PLVAP PLXNB2 PLXNB3 PMEPA1 PMF1 PMP2 PNMA1 PNMA2 PNP PNPLA3 POF1B POFUT1 POLA1 POLB POLD1 POLD2 POLD4 POLDIP2 POLE2 POLI POLL POLM POLR1C POLR2A POLR2B POLR3B POLR3C POLR3D POLR3E POLR3K POLRMT POPDC2 POR POU3F3 PPA2 PPAT PPCS PPFIA2 PPIA PPIG PPIH PPM1B PPM1E PPM1G PPP1CC PPP1R12A PPP1R13B PPP1R14B PPP1R2 PPP1R37 PPP1R3A PPP1R3C PPP1R9A PPP2R5E PPP3CA PPP4R1 PQBP1 PRC1 PRCP PRDM1 PRDX2 PRDX6 PRICKLE3 PRKACB PRKAG2 PRKAR2A PRKCD PRKCH PRKCQ PRKCZ PRKDC PRKG1 PRKN PRKRIP1 PRKX PRMT3 PRMT5 PRMT7 PROCR PROS1 PROSER1 PRP4K PRPF38B PRPS2 PRR13 PRR14 PRR15L PRR36 PRR7 PRRX1 PRSS53 PSAT1 PSMA1 PSMA3 PSMB3 PSMB6 PSMC3IP PSMC4 PSMC6 PSMD10 PSMD13 PSMD4 PSMD8 PSME1 PSME3 PSME3IP1 PSME4 PSTPIP2 PTCD2 PTCD3 PTDSS2 PTGDR PTGDS PTGIS PTGS2 PTK2 PTP4A1 PTPN12 PTPN2 PTPN21 PTPN3 PTPRB PTPRCAP PTPRE PTPRF PTPRH PTPRO PTPRT PTPRU PTTG1 PTTG1IP PUS3 PXMP2 PYCR1 QKI R3HCC1L R3HDM4 RAB11B RAB11FIP5 RAB21 RAB27B RAB31 RAB33B RAB36 RAB3GAP1 RAB4A RAB6B RABEP1 RABGGTB RABIF RACGAP1 RACK1 RAD51B RAD54B RAE1 RALYL RAP1A RAP2A RAPGEF3 RAPGEF4 RAPSN RARG RARRES1 RASA3 RASGRP1 RASL11B RASSF2 RB1CC1 RBBP4 RBFOX1 RBKS RBM10 RBM14 RBM15B RBM22 RBM23 RBM3 RBM41 RBM47 RBM4B RBM5 RBMS1 RCAN2 RCAN3 RCBTB1 RCBTB2 RCL1 REC8 REEP4 RELA RELB RER1 RERE REST RETREG2 RETSAT REV3L RFC4 RGS13 RGS19 RGS2 RHBDL1 RHCE RHOH RHOT1 RIGI RIPK1 RMC1 RNF122 RNF130 RNF170 RNF34 RNF4 RNF43 RNF5 RNF7 RNPEPL1 ROBO1 ROBO3 RP2 RPGRIP1L RPH3AL RPL12 RPL13A RPL18 RPL27 RPL27A RPL31 RPL32 RPL34 RPL35 RPL36 RPL37 RPL37A RPL39L RPLP0 RPP30 RPP38 RPRD1A RPS13 RPS15A RPS19 RPS20 RPS21 RPS24 RPS27L RPS29 RPS3 RPS6KA6 RPS7 RPS8 RPUSD2 RREB1 RRM1 RRP12 RRP15 RRP7A RSAD1 RSBN1 RSPH14 RSRC2 RSU1 RTF2 RTN3 RTRAF RUSF1 RXYLT1 S100A10 S100A2 S100A8 S100B S100P S1PR5 SAC3D1 SACK1E SAFB2 SALL2 SAMD4B SAP18 SARAF SARDH SATB1 SAV1 SBNO1 SCAMP3 SCAMP4 SCAMP5 SCAPER SCD SCGN SCN3B SCN8A SCNN1D SCYL3 SDF2 SDHA SDHB SDS SEC11A SEC13 SEC14L2 SEC14L5 SEC23A SEC23IP SEC31A SEC61A1 SEL1L SELL SELPLG SEMA3B SEMA3F SEMA4A SEMA4D SEMA4F SEMA5A SEMA6C SEPHS1 SERGEF SERINC1 SERPINB3 SERPINB9 SERPINI1 SERTAD3 SESN1 SET SETD1A SETD3 SETDB1 SETMAR SF3A1 SF3A3 SF3B2 SF3B3 SFPQ SFRP4 SFRP5 SFT2D2 SFXN3 SGCB SH2B3 SH3BGR SH3BGRL3 SH3BP4 SH3GL2 SH3GLB1 SH3TC2 SHARPIN SHCBP1 SHLD2 SHQ1 SIGIRR SIGLEC8 SIL1 SIM1 SIPA1L1 SIRT4 SIRT5 SKAP1 SKIC2 SKIC8 SKP1 SLAMF1 SLC12A5 SLC12A8 SLC13A3 SLC14A1 SLC15A3 SLC19A2 SLC1A1 SLC1A3 SLC20A1 SLC20A2 SLC24A2 SLC25A13 SLC25A15 SLC25A36 SLC25A37 SLC25A46 SLC27A2 SLC27A6 SLC2A10 SLC2A6 SLC30A5 SLC30A9 SLC35B1 SLC35G2 SLC35H1 SLC37A1 SLC37A4 SLC39A4 SLC3A2 SLC44A4 SLC46A3 SLC49A3 SLC4A2 SLC52A1 SLC61A1 SLC67A1 SLC67A2 SLC6A16 SLC6A8 SLC6A9 SLC7A1 SLC7A6 SLC7A7 SLC8A2 SLC8B1 SLC9A1 SLC9D1 SLCO2A1 SLCO3A1 SLCO4A1 SLIRP SLIT1 SLITRK2 SLITRK3 SMAD1 SMAD3 SMARCA1 SMARCD2 SMCHD1 SMG1 SMG9 SMNDC1 SMO SMPD1 SMU1 SMURF1 SMURF2 SNAP25 SNAPC4 SNCA SNCB SNCG SNED1 SNIP1 SNRNP25 SNRNP27 SNRNP35 SNRNP40 SNRPA1 SNRPC SNRPF SNRPG SNRPN SNUPN SNX11 SNX13 SNX17 SNX24 SNX6 SOAT1 SOCS1 SOCS2 SOD2 SORBS3 SORD SOS1 SOSTDC1 SOX13 SOX17 SOX18 SOX2 SOX21 SP1 SPAG4 SPAG7 SPAG9 SPATA20 SPATA7 SPATS2L SPIN1 SPINT1 SPOP SPR SPRING1 SPRY2 SPSB1 SPTAN1 SPTB SPTBN1 SPTLC2 SQOR SQSTM1 SRGAP3 SRM SRP14 SRP54 SRPK3 SRRD SRRM1 SRSF3 SRSF4 SRSF5 SRSF7 SS18L2 SSBP2 SSH3 SSNA1 SSPN SSRP1 ST18 ST3GAL2 ST7 ST8SIA3 STAM2 STARD8 STAT1 STAT2 STIMATE STK10 STK24 STK3 STK39 STMN1 STON1 STS STX7 STX8 STXBP2 SULF1 SULT4A1 SUMO3 SUPT16H SUPT5H SURF1 SURF2 SUSD4 SUV39H1 SV2B SYNCRIP SYNE2 SYNGR1 SYNJ1 SYPL1 SYT11 SYT13 SYT5 SZT2 TAC3 TACC3 TADA3 TAF12 TAF13 TAF1C TAF2 TAF5L TAF6 TAGLN3 TAP1 TARBP1 TARBP2 TASOR TATDN2 TAX1BP1 TBC1D1 TBC1D17 TBC1D30 TBC1D4 TBC1D5 TBCB TBCC TBCCD1 TBL1X TBP TBX2 TBXA2R TCAF1 TCERG1 TCF21 TCIRG1 TCTN1 TDP1 TDP2 TDRKH TEAD4 TECR TEF TERF2 TERT TESC TESK1 TESK2 TFAP2A TFF3 TGFA TGFB3 THADA THAP4 THEMIS2 THNSL1 THNSL2 THOC7 THOP1 THRA THSD7A THTPA TIAL1 TICAM1 TIGAR TIMM17B TIMM44 TIMP2 TIPARP TIPIN TJP1 TJP3 TLR8 TM2D1 TM4SF5 TM6SF1 TMBIM1 TMBIM6 TMC6 TMCC1 TMED10 TMED2 TMED3 TMED5 TMED9 TMEM109 TMEM11 TMEM121 TMEM123 TMEM134 TMEM140 TMEM151B TMEM158 TMEM184C TMEM208 TMEM222 TMEM242 TMEM258 TMEM259 TMEM33 TMEM35A TMEM39B TMEM40 TMEM80 TMEM97 TMEM9B TMLHE TMPO TMPRSS3 TMPRSS4 TMT1A TMX1 TNC TNFRSF10D TNFRSF11A TNFRSF17 TNFRSF4 TNFSF10 TNFSF14 TNFSF15 TNKS2 TNNI2 TNNI3K TNNT3 TNPO3 TNS3 TOB1 TOLLIP TOMM22 TOR1AIP1 TP53 TPCN1 TPMT TPR TPX2 TRAF3IP3 TRAF4 TRAF6 TRAK1 TRAK2 TRANK1 TRAP1 TRAPPC11 TREM2 TRHDE TRIAP1 TRIB1 TRIM13 TRIM26 TRIM28 TRIM32 TRIM37 TRIM44 TRIM46 TRIM52 TRIM62 TRMT61A TRMU TRO TRPC4 TRPC6 TRPM1 TRPS1 TSC1 TSC2 TSC22D1 TSC22D2 TSC22D3 TSEN34 TSKU TSLIG3A TSN TSNAX TSPAN13 TSPAN14 TSPAN3 TSPAN31 TSPAN8 TSPYL2 TSPYL4 TSR1 TSR2 TSSC4 TTC19 TTC22 TTK TTLL4 TTLL5 TTPAL TTYH1 TUBA4A TUBB TUBB6 TUFT1 TUSC2 TUT4 TXN2 TXNL4A TXNRD3 TYROBP U2AF1 U2AF2 UAP1 UBA3 UBE2A UBE2D4 UBE2E1 UBE2J1 UBE2Q1 UBE2V2 UBE3B UBE4A UBL3 UBL5 UBQLN2 UBR2 UBR4 UBR7 UBXN1 UCHL5 UCN UCP2 UCP3 UGDH UGGT2 ULK1 ULK2 UNC119B UNC5B UNC93B1 UNG UPF3A UQCRH URB2 URM1 UROS USB1 USF2 USH1C USP14 USP15 USP27X USP3 USP34 USP36 USP49 USP6NL UTP11 UTP25 UTP3 UXS1 VAV2 VDAC1 VDAC3 VEGFB VGF VIP VOPP1 VPS13B VPS13D VPS35 VPS72 VPS8 VSTM4 VWA5A WAPL WAS WASF1 WASF2 WASHC5 WBP1L WDHD1 WDR1 WDR11 WDR12 WDR13 WDR19 WDR3 WDR37 WDR43 WDR46 WDR62 WDR7 WDR77 WDR82 WDTC1 WFS1 WIF1 WNT6 WNT7A WRN WWOX XDH XPNPEP1 XPO6 XPO7 XRCC5 YARS1 YIPF1 YIPF2 YIPF6 YLPM1 YME1L1 YPEL5 YTHDC1 YTHDF1 YTHDF2 YWHAB YY1AP1 ZAP70 ZBED2 ZBED5 ZBTB10 ZBTB22 ZBTB3 ZBTB38 ZBTB44 ZBTB48 ZBTB5 ZBTB6 ZC2HC1C ZC3H11A ZC3H12A ZC3H13 ZC3H15 ZDHHC11 ZDHHC17 ZDHHC7 ZEB2 ZFAND6 ZFP2 ZFP36L2 ZFP37 ZFP69B ZFR2 ZFYVE26 ZIC1 ZKSCAN4 ZKSCAN5 ZKSCAN8 ZMAT3 ZMAT5 ZMIZ1 ZMPSTE24 ZMYM5 ZNF106 ZNF112 ZNF12 ZNF132 ZNF135 ZNF146 ZNF165 ZNF175 ZNF180 ZNF195 ZNF197 ZNF200 ZNF22 ZNF224 ZNF225 ZNF235 ZNF236 ZNF239 ZNF24 ZNF264 ZNF267 ZNF276 ZNF280D ZNF318 ZNF32 ZNF329 ZNF343 ZNF35 ZNF426 ZNF432 ZNF446 ZNF451 ZNF467 ZNF532 ZNF536 ZNF551 ZNF562 ZNF623 ZNF638 ZNF669 ZNF671 ZNF692 ZNF696 ZNF711 ZNF770 ZNF79 ZNF804A ZNF821 ZNF839 ZNHIT1 ZRSR2 ZSCAN16 ZSCAN5A
